Paper: PMC7985059
Gene lists read by software from the paper's tables and supplementary files (Rummagene). Names were converted to human gene symbols, whatever the organism studied; row order is not kept.

Column: fnut-08-651088.nxml--Gene_name
Caption: and 1 μL of forward and reverse primers (Thermo Fisher Scientific, Waltham, MA, USA; **Table 1**)  Primer sequences used in this studynNOSeNOSiNOSCu/Zn-SODMn-SODCATHO-1Nrf2γ-GCSNQO1GAPDH
Genes (7): CAT GAPDH HMOX1 NOS1 NOS3 NQO1 SOD2
